Paper: PMC5695928
Gene lists read by software from the paper's tables and supplementary files (Rummagene). Names were converted to human gene symbols, whatever the organism studied; row order is not kept.

Column: v1.xml-Table_1-Nearest_Gene
Genes (7): IL1R1 RAD50 IKZF3 LRRC3C GSDMB ORMDL3 IL33
